Paper: PMC9986070
Source: Rummagene, which extracts columns of genes from supplementary tables. Genes are given as human symbols even where the study used another organism, and not in the table's order.

Column: CAS-114-896-s001.docx-1-Antibody_Name
Caption: and blocked by animal serum. Subsequently, they were first incubated with primary antibodies (Table **S1**)  Supplementary Material  Click here for additional data file
Genes (7): CDK1 EIF3C GAPDH MAPK9 MCM2 NCAPD2 PSMC2

Column: CAS-114-896-s001.docx-4-Primer_Name
Caption: and blocked by animal serum. Subsequently, they were first incubated with primary antibodies (Table **S1**)  Supplementary Material  Click here for additional data file
Genes (21): ACTA2 CCNE2 CDK1 CDK8 CDKN1B EIF3C ESCO2 EXOC5 FAM111B FOS IGFBP6 KIF15 MAPK9 MCM2 NCAPD2 PIK3CA POLE2 POLQ PSMC2 RASD1 ZNF655
